Paper: PMC11418007
Source: Rummagene, which extracts columns of genes from supplementary tables. Genes are given as human symbols even where the study used another organism, and not in the table's order.

Column: CC-060-D4CC02666G-s002.pdf-2-Unnamed_1
Genes (13): APOA1 APOA2 APOC1 APOC2 APOC3 APOE C3 CLU FGA ITIH1 ITIH4 SAA1 TTR
